Paper: PMC2970751
Source: Rummagene, which extracts columns of genes from supplementary tables. Genes are given as human symbols even where the study used another organism, and not in the table's order.

Column: v1.xml-Table_3-Unnamed_3
Genes (5): CHRNA4, CHRNA7, CHRNB1, CHRNB3, CHRNG

Column: v1.xml-Table_4-Unnamed_2
Genes (7): CHRNA10, CHRNA3, CHRNA4, CHRNA5, CHRNA7, CHRNB1, CHRNG
